Paper: PMC8108004
Source: Rummagene, which extracts columns of genes from supplementary tables. Genes are given as human symbols even where the study used another organism, and not in the table's order.

Column: Table5.XLSX-相似度0_7以上的成分靶标-Genesymbol
Caption: Click here for additional data file
Genes (103): UQCRFS1, SMARCA5, GLRA3, SMO, AADACL2, YWHAE, PTGS1, AMY2A, IMPDH1, PIK3CG, LGALS2, GNAS, IMPDH2, IL1B, GABRB3, HSD11B1, SFTPD, MAN1B1, ATP1A1, NCAN, VDR, UQCRC1, HDAC2, SI, NR0B1, SDHD, PYGM, LGALS7, FHIT, ETFDH, KRTAP5-3, ANXA1, MTOR, MT-CYB, MB, NR3C1, SDHA, NFKB2, FBP1, ADCY5, GCK, PRKCA, RTCB, GLT6D1, SDHC, PLK1, PPP1CC, ATOX1, LCT, LYZ, PIK3R1, ALDH2, AMY2B, HK1, AKR1C3, LGALS1, UQCR10, ACTA1, UQCRH, ITGB2, CDA, GAA, IFNB1, HMGCR, NUDT9, KRTAP5-2, LCTL, TGM3, AMY1A, RARG, GNPDA1, CYP2B6, GPI, ADCY2, ITGAL, AR, PFKFB1, PRKCD, SIGLEC1, MGAM, GLTP, UQCRC2, CYC1, UQCRB, PYGL, FKBP1A, MMP9, SDHB, PPARD, TNF, RHO, ABO, MBL2, NOS2, M6PR, IFNG, UQCRQ, PIK3CA, SERPINA1, MAN2A1, PFKFB4, NCOA1, NR3C2
